Paper: PMC10855544
Source: Rummagene, which extracts columns of genes from supplementary tables. Genes are given as human symbols even where the study used another organism, and not in the table's order.

Column: ijms-25-01608.nxml-Table_2-Gene_Symbol
Genes (20): OR5AS1 CLDN18 OR51M1 EBI3 PSG9 KISS1 ALPP PSG1 RNF212 CGB8 GDF15 LRRC38 COL13A1 TFPI2 NTRK3 CRH OR4K13 CNNM1 OR10G3 CGB5
